Paper: PMC7131892 (part 127 of 222)
Gene lists read by software from the paper's tables and supplementary files (Rummagene). Names were converted to human gene symbols, whatever the organism studied; row order is not kept.

Column: NIHMS1554664-supplement-Sup_DataSet_4.xlsx-GO_AD_FB-Unnamed_138
Genes (38): ALCAM, ALDH7A1, ATP5IF1, CCR10, DMBT1, DNM1, EML2, GHSR, GPR65, GTF2A1L, ITGA11, JUND, KCNK3, KRT18, LBR, MSTN, MYBPHL, NMT1, NOTCH1, NR1D2, PARK7, PAXBP1, PCDHA7, PDP2, PPP1CC, PROX2, PYDC2, RAPH1, STXBP3, TAF8, TFAP2E, TNNT2, TPRN, TRAF2, UCN, UTF1, WBP4, WNT7A

Column: NIHMS1554664-supplement-Sup_DataSet_4.xlsx-GO_AD_FB-Unnamed_139
Genes (38): ADAM10, ARPC4, CAMK2G, CEBPA, CHRNB1, CLIP1, CSPG4, DAG1, DHRS7C, DYNLRB1, EGR1, EPHB1, FLT3, HELZ2, HPGD, KATNA1, KCNU1, LSM14A, MAD2L2, NCS1, NEUROD2, NR5A2, NUPR1, PARK7, PCBP2, PTPN6, SLC24A4, SLC25A32, SMARCA4, SPHK1, STAT5B, TARDBP, TNFAIP3, TOR1A, TRIM29, UBXN4, USP8, WDR4

Column: NIHMS1554664-supplement-Sup_DataSet_4.xlsx-GO_AD_FB-Unnamed_140
Genes (37): ACTR2, ADCYAP1, ADRA1A, ANKLE2, BASP1, CHST2, CHTOP, CNP, DDX54, FOLR2, FZD7, GSTO1, GTF2H5, HEPACAM2, HIP1R, IGLL5, INSR, ITGA2, KLC1, MYH4, NPY2R, NUPR1, PKD2, PPP3CA, PRNP, PROX1, RAP1A, SIX3, SNCA, SORL1, SPOP, SRC, STK38, STMN1, TAF4, TESK1, TICAM1

Column: NIHMS1554664-supplement-Sup_DataSet_4.xlsx-GO_AD_FB-Unnamed_141
Genes (35): ATF6, ATL2, BARD1, BOK, CCN6, CD8B, CHST1, CITED2, CKB, DNMT1, EIF2AK3, GRB2, HENMT1, IFNA1, ITGAV, MLIP, NEK2, NPFF, NR4A1, NTNG2, PAK1, PDZK1, PPEF2, PSPC1, RAB11FIP2, RPE65, SMAD4, SMO, SOX11, SPESP1, TBX2, TPCN1, TRIM28, TRIM29, TUBGCP3

Column: NIHMS1554664-supplement-Sup_DataSet_4.xlsx-GO_AD_FB-Unnamed_142
Genes (34): ADRA2A, ANKS4B, B3GALT6, CACNA1A, CATSPER4, CCDC62, CDH5, CLINT1, CNOT7, CREB1, CRY2, CSAD, CTDSPL2, CTSB, EIF2AK4, EIF3A, GFI1, GPR83, GPX4, IDE, ITGB1BP1, KDM5B, LCE1D, MAP2K2, MSC, MYOG, PARP9, PRKAA1, SVIL, TIAM1, TLR1, TMOD3, WTAP, ZFP42

Column: NIHMS1554664-supplement-Sup_DataSet_4.xlsx-GO_AD_FB-Unnamed_143
Genes (34): ACTA2, AKAP5, B3GNT4, BARD1, BTBD17, ECE1, EGFR, FOXA1, FOXO1, FYTTD1, GGT6, GJB2, HMGB1, IFIT2, LIG4, MACF1, MYB, NCOA3, NUP54, PSMC3IP, RB1, RBM15, SH3RF2, SHROOM3, SOD1, TBC1D10C, TEK, THBS4, TLR6, TOPORS, TWIST1, WBP2, WT1, ZBTB18

Column: NIHMS1554664-supplement-Sup_DataSet_4.xlsx-GO_AD_FB-Unnamed_144
Genes (34): ACSF3, BAIAP2, BNIP3, CACNA1C, CHRNA9, DEFA1, EGR2, FCRL6, FGF1, FOXJ1, IQGAP1, KLHL32, METTL21C, MSX2, MYL11, NCF1, PIANP, PMEPA1, POMZP3, PPP3CA, PRDX3, RARA, RBBP6, RYR1, SERINC2, SLC2A1, SUFU, SWAP70, TCF21, TDRD5, TNFSF11, TRPM2, TUBA4A, UVRAG

Column: NIHMS1554664-supplement-Sup_DataSet_4.xlsx-GO_AD_FB-Unnamed_145
Genes (34): AHCYL1, APAF1, APP, CCNY, CD55, CDKN1A, CHUK, CSF1R, CTNND1, CYP1A1, DRC4, FOXL2, FOXO3, GIT2, HSD11B1, JUN, KATNBL1, MAP3K10, MTDH, NLN, OPLAH, PINK1, PPARG, PRICKLE1, RARS1, SMU1, TAC3, TEX14, TFB2M, TLR5, TSPEAR, TUBGCP6, TWF1, VWC2L

Column: NIHMS1554664-supplement-Sup_DataSet_4.xlsx-GO_AD_FB-Unnamed_146
Genes (34): AKAP6, APOA1, B3GNT3, C9orf72, CCDC69, CDK5RAP3, CLU, CNIH2, CPNE7, CYP1A2, DBN1, DDX39A, DPY30, DZIP1, FANCA, GPR32, GSTM4, HTT, IFNA7, INO80, IQGAP1, METTL8, NPEPPS, NUP58, PER2, PNOC, PPP1R27, SATB2, SCGB2A1, TAOK1, TBX1, TPRN, TRAF3, TRIM6

Column: NIHMS1554664-supplement-Sup_DataSet_4.xlsx-GO_AD_FB-Unnamed_147
Genes (34): BBS4, C1QBP, CHRNA2, CHST15, CLTC, CNOT1, CREB1, CYP11B2, DVL3, HRK, IWS1, KLHL9, KNSTRN, LCK, LGALS9, MINDY3, MUC20, MYO5A, NR0B2, OBSL1, ONECUT2, PLA2G4F, RAN, RPL24, SOD1, SYCP2, TGFB1I1, TMCO1, TRAF6, TWIST1, USP17L2, UTRN, WT1, ZC3H13

Column: NIHMS1554664-supplement-Sup_DataSet_4.xlsx-GO_AD_FB-Unnamed_148
Genes (34): ADAM23, ADI1, AKR1C3, BMP4, C6orf89, CALR, CHRNA7, CPT1C, EFNB2, EPS8L2, ESPL1, ESRRB, FOS, HDAC5, IFNA14, IRS2, KIF1C, KIFC3, LRP1, MAFF, NPHS1, PAK1, PLCG2, PML, PPARG, PRKCA, PYGO2, SLC6A3, SRSF6, TP53, TRIM6, TTR, WBP2, XCL1

Column: NIHMS1554664-supplement-Sup_DataSet_4.xlsx-GO_AD_FB-Unnamed_149
Genes (34): AVPR1B, BCL11A, BMP4, CASQ1, CEP131, CHAMP1, CHST6, CRTAP, DUSP3, EI24, FBXO32, FGF19, FHOD1, GPS2, GRIN1, HJURP, HMGN3, IAPP, IFNA17, ITGB6, MBTPS1, MTUS1, NRXN1, NTRK1, OXTR, PPP1CC, PRKACB, PSG6, PTGER2, RPS2, STAC3, TRIM5, USP22, WDR82

Column: NIHMS1554664-supplement-Sup_DataSet_4.xlsx-GO_AD_FB-Unnamed_150
Genes (34): ABL2, AKAP6, CDC16, CNR1, ENPP7, GHRL, GJA8, HIF3A, HOXB1, IFNA4, ITGA4, JUNB, KRAS, LCP1, LGR4, LPIN3, MAP2K6, MAPT, MED1, MGST3, NR2F2, PLA2G1B, PLN, PMAIP1, PRC1, PRMT9, SCRIB, SLPI, SOX9, SP1, TBCD, TH, VANGL2, WRAP53

Column: NIHMS1554664-supplement-Sup_DataSet_4.xlsx-GO_AD_FB-Unnamed_151
Genes (34): ADGRG1, AKT1, BCL2, BCL9L, BMP4, CAT, DUSP19, ELF1, FOSB, GRB7, GSTA4, IFNL1, IRGM, KIF1A, KIT, MBD5, MED1, MEN1, MYB, NQO1, PPARA, PRDM9, PRELP, RAC1, RFXAP, RORC, RREB1, S100A8, SELENOT, SPATA13, SPTBN1, STAC2, TMEM18, ZPR1

Column: NIHMS1554664-supplement-Sup_DataSet_4.xlsx-GO_AD_FB-Unnamed_152
Genes (34): AKT1, ALDH8A1, APOBEC3G, ARNT, CALM2, CCND1, CIB1, CIDEB, FZD5, GPCPD1, GRIN2A, GTF2F1, IRAK2, KHDRBS1, KYAT1, LMNTD1, MAGI2, MAP1S, MED6, NR2C1, P2RX2, PRL, PRPS1L1, RACK1, RERE, RPS11, RTN4, SAMTOR, SCN5A, SLC2A4RG, TGM2, THRA, TPK1, TRIM63

Column: NIHMS1554664-supplement-Sup_DataSet_4.xlsx-GO_AD_FB-Unnamed_153
Genes (34): ACSL5, BHLHE40, BMP2, BSG, CALCOCO2, CAMSAP1, CBL, CDK7, CLGN, CRCP, DIABLO, DNER, DYNLT4, EPHX1, F2RL1, GATM, HSF1, HSPG2, NALF1, NR1D1, RAD21L1, RNF207, RPL11, SAE1, SDCBP2, SEPTIN7, STAT1, SYMPK, TBX2, TRPM8, TTC23L, VAMP8, VIRMA, WWOX

Column: NIHMS1554664-supplement-Sup_DataSet_4.xlsx-GO_AD_FB-Unnamed_154
Genes (34): BMP2, ELOVL2, EPHA2, GHRH, HDLBP, HOXA10, IFNLR1, IKZF4, IL22, LPIN1, LYN, MAP10, MBOAT1, METTL2B, MTF2, NF2, NMT1, PAX5, PITPNM1, PRKN, PSPC1, PTPN1, RANBP2, RPL32, SIX1, SNRPB2, SP3, STC1, TICAM2, TLR3, TOR1AIP1, TRPC1, TUBGCP2, TUT4

Column: NIHMS1554664-supplement-Sup_DataSet_4.xlsx-GO_AD_FB-Unnamed_155
Genes (33): ANAPC7, APOBEC3C, BIN1, CARNS1, CERS3, CHSY3, CLIP1, CLOCK, DTX1, FSCN2, GLIS2, GRIK2, GRIN2B, HAX1, HIVEP3, ID1, KCNJ2, KDM1B, MT1X, NECTIN4, NR1I2, NUP62, PARK7, PARP1, RYR1, SHISA7, SMARCA4, SNCA, SPP1, STOX2, TNNI1, TRPV4, ZNF639

Column: NIHMS1554664-supplement-Sup_DataSet_4.xlsx-GO_AD_FB-Unnamed_156
Genes (32): AK9, ANK2, CALM3, CAPZA1, CDK9, ESPN, FGF23, FOXM1, FOXP2, HAVCR2, KCNS1, LRRK2, MST1, MYL6B, MYOG, NCEH1, NSRP1, PAPSS2, PARP1, PDXP, PIK3R1, PRUNE1, RNF6, STRN3, SULT1B1, SYK, TAF5L, TRAF2, TRIM34, TRMT10B, TTLL9, VWC2

Column: NIHMS1554664-supplement-Sup_DataSet_4.xlsx-GO_AD_FB-Unnamed_157
Genes (30): AGPAT5, CCT6A, CD36, CDK5RAP2, CDKN1B, DACT1, DHX9, GPR68, HACD2, HOXA7, KIF3A, LGALS8, MAP3K5, MICAL3, NACA, NSD1, PDE9A, PIN1, PIP5K1A, RALB, SEMG2, SF3B3, SHISA6, SHTN1, SLC19A1, SLC30A5, SMO, SNCA, STAT5B, YWHAH

Column: NIHMS1554664-supplement-Sup_DataSet_4.xlsx-GO_AD_FB-Unnamed_158
Genes (31): ADAM15, AKR1C3, ARL4C, ARPC5L, CCNA2, CD46, CHMP4A, CHRNG, FKBP1B, GSTM2, HOXD9, HP1BP3, LMNA, MAP3K7, MED4, METTL3, MFHAS1, MYOD1, NF1, NOD2, NPPA, NUP205, PIK3R1, PTPN6, SEMG1, SFI1, SLC39A4, STAT5B, TUBG1, TWIST1, WFIKKN1

Column: NIHMS1554664-supplement-Sup_DataSet_4.xlsx-GO_AD_FB-Unnamed_159
Genes (31): ACTL6A, AGT, CARD11, CDC42EP5, CHMP1B, CIZ1, EGFR, FOXA1, GNAQ, GNMT, GRIN3A, GSTA1, GSTA3, HOXD10, IDE, LRRK2, MAP1B, MBD4, MGARP, MYL3, PRDX1, RYR1, S100A7, SASH1, SLC39A12, SRD5A1, SVIL, TICAM1, TRIM24, TRMT61A, UCP2

Column: NIHMS1554664-supplement-Sup_DataSet_4.xlsx-GO_AD_FB-Unnamed_160
Genes (30): AFDN, ARRB1, CACNA1H, CDCA5, CDO1, CLYBL, CNN3, CRHBP, DLL4, DPY19L4, DZIP3, EGLN1, FOSL1, GATA4, GATAD2A, GRIN3A, GSTA2, GSTO1, HIKESHI, KEL, LIF, MAPK14, MYO6, NEUROG3, NPHP1, PRLHR, PTDSS2, SELENON, SELENOS, SERPINF2

Column: NIHMS1554664-supplement-Sup_DataSet_4.xlsx-GO_AD_FB-Unnamed_161
Genes (30): ADM, ALDH1A2, AP2A1, BMP10, CCT5, CD247, CPN1, DDX19B, DHX9, DLL1, EGR2, HABP4, HSD11B2, HTD2, KIF25, KMT2D, LPCAT4, MFHAS1, NIBAN2, NUSAP1, PKP4, PRDX6, REEP2, SAFB2, SDK1, SLC30A10, SMG5, SMO, STK38, ULK4

Column: NIHMS1554664-supplement-Sup_DataSet_4.xlsx-GO_AD_FB-Unnamed_162
Genes (29): AKAP6, ATP1A1, BHLHE41, CCN2, CD3E, CLPP, CRHR1, CTNNB1, DUSP2, DYNC1H1, EGFR, EPO, EXOC2, FBXO4, GPX1, IL6, LIMD1, MAP4K2, MT1F, MTUS2, MYOD1, NR5A1, PHACTR4, PLAAT3, RBM39, RTF1, TERF1, THBD, TTBK2

Column: NIHMS1554664-supplement-Sup_DataSet_4.xlsx-GO_AD_FB-Unnamed_163
Genes (29): ACTR2, AGPAT3, ASS1, BAG3, CALR, CSRP3, EDNRA, GHR, HOXC11, IL10, KLHL41, MAU2, PCMTD1, PDGFA, PHLDB2, PPL, PROK2, PSRC1, RACK1, ROR2, RYR3, SACM1L, SLC34A1, SNX19, STAR, STOM, TFAP2A, TYMS, VASP

Column: NIHMS1554664-supplement-Sup_DataSet_4.xlsx-GO_AD_FB-Unnamed_164
Genes (28): ADORA1, APOE, BATF3, CHUK, CRH, DAB2IP, ENY2, GCNT4, GJA1, GSN, HHEX, ITGB1BP1, LATS1, LPP, MCM3AP, MT1H, NAV1, OXTR, PVRIG, SLC12A7, SOX15, SPN, TET1, TET2, TGM3, THOC6, YAP1, ZEB2

Column: NIHMS1554664-supplement-Sup_DataSet_4.xlsx-GO_AD_FB-Unnamed_165
Genes (27): ABI2, BRDT, CTCFL, CTNNAL1, EPHA5, GPS1, GSTO1, HOOK1, ITGA1, JPH3, KASH5, LCMT2, MT1A, MYO5A, NR1H2, NR3C1, PAK1, PAPPA, PARP2, PIAS3, PRMT1, RIPK1, SHMT1, TNFSF11, TRIM28, UCN, ZIC1

Column: NIHMS1554664-supplement-Sup_DataSet_4.xlsx-GO_AD_FB-Unnamed_166
Genes (28): AP1AR, B3GAT3, EGR1, EPCAM, GABRB1, HIP1R, HNRNPU, LHFPL5, MACROH2A1, MAP3K2, METTL15, MT1M, MTHFR, PPME1, PSG9, RAMP2, RGS10, RPS3A, SHISA8, SIX3, SNRPA1, TLR2, TOX2, TPGS2, UBASH3B, UBE4B, ZBTB1, ZC3H12A

Column: NIHMS1554664-supplement-Sup_DataSet_4.xlsx-GO_AD_FB-Unnamed_167
Genes (27): ADRA2C, APC, ARRB1, CHUK, DHFR2, EIF5A2, FGF2, G3BP1, GRIA1, HABP4, HAND2, HNRNPD, ITGB1, MYO1C, PCMT1, PDGFRB, RAF1, RAMAC, RANBP2, RARA, RBPJL, SCGB1A1, SERP1, SHISA9, SMTNL1, TRAF2, UBB

Column: NIHMS1554664-supplement-Sup_DataSet_4.xlsx-GO_AD_FB-Unnamed_168
Genes (28): ADORA2B, CEP162, CPNE1, CREBZF, CXCL13, EGFR, GLYAT, GUCY1A1, IL10RB, ING1, KIF13B, LYPD1, NABP2, NR0B2, OPLAH, PDCD10, PLA2G6, PPP1R3G, PRICKLE2, PRKAA1, RARA, SETMAR, SMARCC2, SOX4, TARDBP, TGFBI, TRIM22, TRPV5

Column: NIHMS1554664-supplement-Sup_DataSet_4.xlsx-GO_AD_FB-Unnamed_169
Genes (28): CCT5, DRD2, FGFRL1, FOXE1, FYRD1, GHRL, GPR65, GRXCR2, HSF1, ITGA2, KDM6B, LYN, MAP2K5, MAP7, MGMT, PPARG, PPP3R1, PRKAA1, PRKAR2A, PTGER4, RB1, RDH10, RPL7, RREB1, SENP2, SLFN14, TMPO, ZNF304

Column: NIHMS1554664-supplement-Sup_DataSet_4.xlsx-GO_AD_FB-Unnamed_170
Genes (28): ADGRL3, ANGPT1, AQP1, CCT7, CEACAM16, CYP1B1, DYDC1, ESR2, FBXO4, GNAT1, GPER1, HDAC3, ITGB3, KCNC1, MYH11, NR2F2, PGRMC2, PIPOX, PNISR, PPARG, PPP2R2A, RAN, RPL7A, RUNX2, SCPEP1, SKIC8, SV2A, TRIM25

Column: NIHMS1554664-supplement-Sup_DataSet_4.xlsx-GO_AD_FB-Unnamed_171
Genes (27): ANXA3, APEH, ATP13A2, CBLB, CEBPA, CLEC12B, DYNC1LI2, FLCN, FOXO1, GTF2A2, KCNA5, LRAT, LRRFIP1, MYO18B, NOS3, NXT1, PER2, PPM1D, PTPN14, RASGRP1, RSU1, RXRA, SEPTIN7, SERPINF1, SHMT2, STARD10, TPM1

Column: NIHMS1554664-supplement-Sup_DataSet_4.xlsx-GO_AD_FB-Unnamed_172
Genes (26): ARHGAP42, BMAL1, CALD1, CALM3, CCL19, CD302, CRY2, EIF4E, EPOR, GRIN2B, GSTA5, HEATR3, KATNB1, MAPKAPK3, NCOA2, PARD3, PRKCSH, RAN, RB1, RNF123, SOX21, TOE1, TRMT61B, TTLL4, UHMK1, WBP2

Column: NIHMS1554664-supplement-Sup_DataSet_4.xlsx-GO_AD_FB-Unnamed_173
Genes (25): APOE, CAPN5, CCR5, CCT8, CKAP2, DRD3, GHSR, GPD1L, GRB14, HMX3, IRF1, MYBPC3, MYD88, NPEPPS, P4HB, PCNA, POMP, PRMT7, RNF180, SMAD3, STRC, TGFB1I1, TSLIG3B, TSSK4, VAPB

Column: NIHMS1554664-supplement-Sup_DataSet_4.xlsx-GO_AD_FB-Unnamed_174
Genes (25): ACSL1, ATF7IP, CABP1, CCDC88A, CLDN4, DAPK3, ESR2, GRIN2C, INHBA, LRRFIP1, MYOCD, NES, PAK1, PDGFRA, PLA2G4E, RFXAP, SH3RF3, SNX9, SOX9, SPRY2, SSTR4, SUN3, TP53, TWF2, ZIC1

Column: NIHMS1554664-supplement-Sup_DataSet_4.xlsx-GO_AD_FB-Unnamed_175
Genes (25): AHNAK, AKR1D1, CASP9, CHRM1, DAB2, GNG3, GTF2A2, ITGB3, MAP3K11, MEN1, MORC3, MRM3, MTOR, ODF2, PAX8, PLA2G2A, PRKAG3, RPS3, SMAD4, SRRM1, SS18, SUN1, TBX3, TDO2, TRPM4

Column: NIHMS1554664-supplement-Sup_DataSet_4.xlsx-GO_AD_FB-Unnamed_176
Genes (24): ARMC7, ATXN10, BMPR2, CDK5RAP2, CNPPD1, COPRS, CRTC3, EIF2S1, GPER1, HEY2, HOMER1, ITGB1, ITPR2, KRAS, LMNA, MED1, NPNT, PID1, PLSCR1, PMAIP1, PROK2, PUM1, TAF4B, TRIB1

Column: NIHMS1554664-supplement-Sup_DataSet_4.xlsx-GO_AD_FB-Unnamed_177
Genes (24): ACVR1C, ADRB2, AGT, ANGPT1, BMAL1, CARM1, CCR1, CD226, CHMP2A, FOSB, GBP2, IL1B, INTS1, KIF12, MBD2, NLRC5, PLA2G2E, PLEK, PSG5, RANBP2, SAE1, TAF5L, TRMT112, ZNF622

Column: NIHMS1554664-supplement-Sup_DataSet_4.xlsx-GO_AD_FB-Unnamed_178
Genes (24): ATF2, CAMK1, CDK7, CKAP4, DCTN3, DIXDC1, EGLN1, EMP2, F2RL2, FOXA2, MYOCD, MYORG, NPTN, NR4A2, NUP35, PFKFB2, PLK4, PTK2, RERE, SLC22A4, TDRD12, TLR6, TRIM28, VASP

Column: NIHMS1554664-supplement-Sup_DataSet_4.xlsx-GO_AD_FB-Unnamed_179
Genes (24): ARRB2, ATP5IF1, CHRND, DLG5, DSG1, EPHA4, F2RL1, GZF1, HRAS, INHA, KLC4, KLHDC2, MMP24, MSX1, MTF2, NAT2, NGF, NRG1, PRDM16, PSG3, PTAFR, RAB6A, SLC22A5, SRSF1

Column: NIHMS1554664-supplement-Sup_DataSet_4.xlsx-GO_AD_FB-Unnamed_180
Genes (24): APPL1, BCL10, CARD14, CCT3, CFHR5, CHST8, CLOCK, DIO3, ERRFI1, FLNB, FZD4, GJA1, GRIK2, KCNC3, KIF13A, MTHFR, NELL1, PAX1, PFDN2, PSG1, SAP130, TACR3, TIAM1, TSPAN8

Column: NIHMS1554664-supplement-Sup_DataSet_4.xlsx-GO_AD_FB-Unnamed_181
Genes (24): ADRA1B, ANXA1, BEND3, CABP1, DAB2, EPS15L1, FBH1, FBXO32, GATA4, GSTK1, KHDRBS3, MAD2L2, NDEL1, NR1I3, PRPF4, PSG2, PYHIN1, SETDB1, SLC30A8, TCF15, TNFRSF11A, TRAF6, TRERF1, TUBB2A

Column: NIHMS1554664-supplement-Sup_DataSet_4.xlsx-GO_AD_FB-Unnamed_182
Genes (24): BARD1, CD2, CD96, DCLK3, DCTN5, DZIP1, ERO1A, FZD8, GPER1, HAX1, HLX, HTR1B, LDLRAP1, MACF1, MAX, PEX11B, PSG11, SIK1, SLC6A1, SLN, SOX4, SUZ12, TUBB2B, USP21

Column: NIHMS1554664-supplement-Sup_DataSet_4.xlsx-GO_AD_FB-Unnamed_183
Genes (24): ADORA2B, APP, ARNT, CBR3, CD36, DIO2, DTX3L, ENAH, FXN, IL1B, KCNB1, KIF14, MCCC2, MDM2, NEMP1, NIBAN2, NR1D1, NSUN3, NUMA1, PAICS, PPIG, PSG4, RALB, UBE2N

Column: NIHMS1554664-supplement-Sup_DataSet_4.xlsx-GO_AD_FB-Unnamed_184
Genes (23): AKAP13, AKAP7, AKT1, CALM3, CDCA5, CIRSR, CXADR, DIO1, ERN1, GCH1, HEY2, IRF3, KDR, MED4, NR1I2, NUSAP1, PAX8, PIM1, PINK1, PLD6, STAT6, TRPV6, ZC3H12A

Column: NIHMS1554664-supplement-Sup_DataSet_4.xlsx-GO_AD_FB-Unnamed_185
Genes (23): ADRA1D, CDC42EP1, CMTR2, COPS4, DHX9, DMTN, EPHA1, FOXO3, GSTM2, IL6, KALRN, KIF23, MED1, MICU2, MMP14, MTDH, NLRP12, PER1, PRKAA1, PRKCD, SIX1, SUN5, YAP1

Column: NIHMS1554664-supplement-Sup_DataSet_4.xlsx-GO_AD_FB-Unnamed_186
Genes (23): BCL11B, BMP2K, CARM1, CCND2, CHRNB2, CKMT1A, DNAJB2, EHMT1, FCER1G, FOXA2, GRK2, HAUS2, HMBOX1, IL10, MYO1B, MYO1E, PCBD2, PLCB1, RANBP3L, SLC39A13, STRA6, TEPSIN, ZEB1

Column: NIHMS1554664-supplement-Sup_DataSet_4.xlsx-GO_AD_FB-Unnamed_187
Genes (23): ANKRD1, AVPR1A, BMP2, CSRP1, CYP3A4, DAG1, DHFR, EPB41, IL10, IL1RN, ITGB1BP1, LRRC49, NECTIN2, PDX1, PEX14, PRKN, RBP4, RRM1, SETD2, SMARCA4, SYT11, TERF1, TERT

Column: NIHMS1554664-supplement-Sup_DataSet_4.xlsx-GO_AD_FB-Unnamed_188
Genes (23): AIDA, ATF4, ATP13A2, BCL10, CDK9, CYP3A7, GALR1, GPX1, GPX4, IGHMBP2, JUP, LRSAM1, MYPN, NEK6, NR5A1, PCSK2, PPRC1, SETD1B, SHH, SNX9, TDRKH, TUBGCP4, ZYX

Column: NIHMS1554664-supplement-Sup_DataSet_4.xlsx-GO_AD_FB-Unnamed_189
Genes (23): AFDN, ALOX5AP, ATP2A2, CARD9, CHRNA1, CKMT1B, CTSV, FOXP2, HSP90B1, NEK9, NPAT, NR1D1, PAK1, RMDN3, SATB1, SELENON, SPTBN4, SUN1, TCF12, TMC8, TXN, UBE2J2, XCL1

Column: NIHMS1554664-supplement-Sup_DataSet_4.xlsx-GO_AD_FB-Unnamed_190
Genes (23): ACTN4, AKR7A3, ARID5B, BCL11A, C1QTNF6, CDK5, FEZF1, FGF2, GHDC, HOGA1, KALRN, KLF4, NPPA, POR, RPL8, RPS3, S100A8, SETD3, STIM1, TLR2, TTLL7, UNC45A, WNT7B

Column: NIHMS1554664-supplement-Sup_DataSet_4.xlsx-GO_AD_FB-Unnamed_191
Genes (23): ATM, COL5A1, DYNC2LI1, GLYR1, HMGB1, HOXD13, JAK1, KCNE3, KMT5A, LEF1, MAJIN, MGARP, NIBAN2, PCNT, PEA15, PLA2G4B, POU4F2, PTK2B, RPS27A, SBF2, SCARA5, SRD5A3, SYK

Column: NIHMS1554664-supplement-Sup_DataSet_4.xlsx-GO_AD_FB-Unnamed_192
Genes (23): BDKRB2, CDC42EP2, DAB2IP, DDX19A, FANCD2, FTO, GSTA1, LRPPRC, MYOD1, NEXN, PAK4, POU4F1, PTPN1, RB1, S100A12, SMYD3, SPHK1, TEX14, TRPM1, VPS11, WRN, YAP1, YWHAH

Column: NIHMS1554664-supplement-Sup_DataSet_4.xlsx-GO_AD_FB-Unnamed_193
Genes (23): ADORA2A, ARPC5, BCDIN3D, CCT5, CLDN1, E2F8, EIF4A3, EPHA5, GSTA2, HJV, LAMA5, LMNA, LRP4, METTL21C, NCBP1, RGPD8, SSTR2, TADA1, TAF3, THBS1, TRIM54, TRIM6, ZNF675

Column: NIHMS1554664-supplement-Sup_DataSet_4.xlsx-GO_AD_FB-Unnamed_194
Genes (23): ADRA1B, APC, BCL2L14, CADM3, CBX4, CEP57, CMBL, CXCL10, DERL1, EEF1G, FBLL1, JMY, KIF11, LIF, LILRB2, MAP3K5, NFKBIE, NRL, OXTR, PAQR5, PIP4K2A, TPM1, VPS28

Column: NIHMS1554664-supplement-Sup_DataSet_4.xlsx-GO_AD_FB-Unnamed_195
Genes (22): ARL3, CDK5, CHRM2, CXCL11, DDR2, FOXJ1, GFAP, HRK, IDH1, IRAK4, IRF4, MAPK8IP1, MBD1, MED21, MTDH, MYLK3, NEK7, NOLC1, PAX5, SLC30A1, SQSTM1, VGF

Column: NIHMS1554664-supplement-Sup_DataSet_4.xlsx-GO_AD_FB-Unnamed_196
Genes (23): ALDH1A2, ARRB1, BCL2L1, CCT2, CDKN2A, CNST, COP1, CRY2, DNAJB1, DRD5, EGLN2, F2R, FBXO4, KIF20B, KLF16, MPHOSPH8, MYOCD, NFASC, P2RX4, PJA2, SLITRK5, USP8, WNT3A

Column: NIHMS1554664-supplement-Sup_DataSet_4.xlsx-GO_AD_FB-Unnamed_197
Genes (22): ADRA1B, ANXA3, ARRB2, CC2D1A, CLASP2, FOXA1, GABPA, GJB2, LAX1, MIP, NEUROG1, PAN3, PKDCC, PLK1, PRCC, SHROOM3, SORL1, SPATA46, SSBP4, TCF7L2, UBA52, WDR5

Column: NIHMS1554664-supplement-Sup_DataSet_4.xlsx-GO_AD_FB-Unnamed_198
Genes (22): ARFIP2, BCL2L11, CAV3, CENPE, CHP2, DYNC1LI2, ERCC6, GTF2B, IWS1, JUND, KCNA5, LDB3, LEF1, MMS19, NXNL1, PIP5K1A, PIWIL2, RPS14, RPS3, SLC18A2, SLC30A1, SMAD4

Column: NIHMS1554664-supplement-Sup_DataSet_4.xlsx-GO_AD_FB-Unnamed_199
Genes (22): CDKN2C, COMMD7, CYP2C19, DUSP10, FZD5, GLUL, JAM3, KCNB2, NR1H2, PARP9, PRNP, RAN, RANBP2, RNF20, S1PR1, SIK1, SMAD3, TLR9, TPH2, TRPM4, TTLL8, ZNF335

Column: NIHMS1554664-supplement-Sup_DataSet_4.xlsx-GO_AD_FB-Unnamed_200
Genes (22): ANGPTL3, ASAP1, CAB39, CTR9, DHCR7, DMRTA2, FPR1, GABARAPL1, GATAD2B, HMGA2, HSD17B3, HSP90B1, LEF1, PKN1, PPARGC1B, RARA, RB1, SLC8A1, SMPD1, STAT3, TRIM46, UBE2V1

Column: NIHMS1554664-supplement-Sup_DataSet_4.xlsx-GO_AD_FB-Unnamed_201
Genes (21): ABAT, ANO1, ARID5B, B2M, CASQ1, CCT3, DUSP11, EGF, KCTD3, KIF21A, MCM7, MED7, METTL21C, MRGPRF, PFKFB2, PKIG, PRKCE, PRMT6, RHOC, SLC14A2, THAP1

Column: NIHMS1554664-supplement-Sup_DataSet_4.xlsx-GO_AD_FB-Unnamed_202
Genes (21): ACTA1, CKS2, EEF1AKMT2, ESR2, GAS2L3, GRIP1, HTR3A, KCNK3, LRRC8A, MPRIP, NKX2-5, NMD3, POLR2D, PPP3CA, PRKCI, RFX1, SAXO1, STARD3, TIRAP, TNKS, YWHAB

Column: NIHMS1554664-supplement-Sup_DataSet_4.xlsx-GO_AD_FB-Unnamed_203
Genes (21): ACSL3, ACSM1, C3AR1, CC2D1A, CTNNA3, EAF1, FSHB, IL18, IQGAP1, NCOA2, OSR1, PCMTD2, PDIA3, PYHIN1, SCAI, SNUPN, TDG, TOR1B, TRPC4, USP16, WHAMM

Column: NIHMS1554664-supplement-Sup_DataSet_4.xlsx-GO_AD_FB-Unnamed_204
Genes (21): ABHD2, DCLK3, FER, KATNB1, LEMD3, MEIS1, METTL6, NFKBIZ, NR0B2, NSMCE2, PPARG, PRND, SCN5A, SFR1, SIN3A, SLC12A4, SWAP70, TMBIM6, TOR1A, TPM4, UGT1A6

Column: NIHMS1554664-supplement-Sup_DataSet_4.xlsx-GO_AD_FB-Unnamed_205
Genes (21): AKIRIN1, BRAF, CSKMT, DERL1, EAF2, EVPL, KIFC3, LPO, LZTFL1, MYBBP1A, MYH15, NTRK3, NUMB, POU4F2, PRNP, RAF1, RB1, RBPMS, SDC4, SMTN, TOR1AIP2

Column: NIHMS1554664-supplement-Sup_DataSet_4.xlsx-GO_AD_FB-Unnamed_206
Genes (21): ADAM8, ADRA2C, ARGLU1, CALB2, CAMK2D, CDK1, DGKQ, DRC4, HSD17B7, MAP1LC3B, NCK1, PLCG1, RIPK1, RRP1B, SLC29A2, SRP68, SRR, STPG4, TGFB1I1, WBP2, ZC3H12A

Column: NIHMS1554664-supplement-Sup_DataSet_4.xlsx-GO_AD_FB-Unnamed_207
Genes (21): ADAMTS8, ADCY5, ADCYAP1, AUTS2, BANF1, BAP1, BMAL1, CTNNB1, DCLK2, DRC4, FADD, GTF2H2, MEGF10, MYOCD, NSUN6, PDE4B, PER2, PIWIL1, PRMT2, SAV1, SORL1

Column: NIHMS1554664-supplement-Sup_DataSet_4.xlsx-GO_AD_FB-Unnamed_208
Genes (21): ANXA1, ARRB2, BIN3, BNIP3, DDIT4, DDX46, DPF2, JMY, MED27, NCOR1, NPC1, NPM2, NPY2R, PRKCD, SAA1, SIX2, SNAP25, SOX9, SPTBN5, STXBP6, TRMT9B

Column: NIHMS1554664-supplement-Sup_DataSet_4.xlsx-GO_AD_FB-Unnamed_209
Genes (21): ADGRF1, ARHGAP18, ARRB2, BMAL1, CEMIP2, CEP250, EIF4A3, GCHFR, GNL3, GSC, GSTM4, GTF3C5, KIF2B, KMT2B, LIMS1, LMNB2, PINK1, PMF1, PYGO1, SCN10A, XCR1

Column: NIHMS1554664-supplement-Sup_DataSet_4.xlsx-GO_AD_FB-Unnamed_210
Genes (20): CARM1, CCR9, CEBPG, CLTC, ICE1, MAML1, MBD2, NOTCH1, P2RX4, PKIA, PNPT1, PRKG1, PRMT1, PTAFR, SMAD4, SYNJ1, TSHB, WTAP, YWHAG, ZNF354C

Column: NIHMS1554664-supplement-Sup_DataSet_4.xlsx-GO_AD_FB-Unnamed_211
Genes (20): ANKRD1, APP, ATP2A1, BCAS3, BHLHE40, DRD5, EMILIN1, ERN1, HAP1, HK2, NCAPG2, NGF, OTULIN, PDCD6IP, RXRG, TAF6L, TERT, TES, TRIM8, TSKS

Column: NIHMS1554664-supplement-Sup_DataSet_4.xlsx-GO_AD_FB-Unnamed_212
Genes (20): ADA, AKT1, ARHGAP35, BECN1, C1QTNF1, FLNB, GMEB1, GRP, LUC7L2, MEIS2, NR1I3, PLRG1, PPARGC1B, RCC1, SEPTIN11, SMAGP, SPIDR, SS18, TACR3, VAX1

Column: NIHMS1554664-supplement-Sup_DataSet_4.xlsx-GO_AD_FB-Unnamed_213
Genes (20): AEN, ANXA6, CARM1, CHRNA9, CHTOP, CSNK1D, GPER1, GRHL1, GSTA4, HAUS6, HDAC3, LCP1, MYSM1, NODAL, PEX5, RORC, RPS9, SLCO1B1, TENM4, TRAP1

Column: NIHMS1554664-supplement-Sup_DataSet_4.xlsx-GO_AD_FB-Unnamed_214
Genes (20): ACTA1, CLOCK, DDIT3, EIF2AK3, GNB2, GPNMB, LRP8, MICALL2, MYCN, NEUROD1, NUP58, PAK1, PEX14, PLN, PRKCE, SURF2, SYNE4, TBCD, TRAF2, ZBTB7B

Column: NIHMS1554664-supplement-Sup_DataSet_4.xlsx-GO_AD_FB-Unnamed_215
Genes (20): ANXA1, ARF6, BANP, CHRNA7, CIB2, FZD1, JPH2, LNX2, MRPS23, NAT1, PARP1, PITX2, PPP1CA, RAX, REXO4, RPL11, RYR2, TICAM1, TPGS1, VPS11

Column: NIHMS1554664-supplement-Sup_DataSet_4.xlsx-GO_AD_FB-Unnamed_216
Genes (20): ALOX15, ARNT2, BCL10, CALCB, CALM1, CCT2, CLOCK, CNGA3, CORO1B, GYPC, HAND2, HNF1A, IGF1R, ITGB1, JUP, KIT, TNRC18, TUBA4A, TUT1, ZNF593

Column: NIHMS1554664-supplement-Sup_DataSet_4.xlsx-GO_AD_FB-Unnamed_217
Genes (20): ABI1, ABRA, AKAP6, BNIP3, CES3, CFL1, CITED2, CNOT9, CRTC3, DGKZ, DOCK4, ETS1, IST1, KIF2C, LRP5, MTOR, NDEL1, PINK1, PTPRF, TBX3

Column: NIHMS1554664-supplement-Sup_DataSet_4.xlsx-GO_AD_FB-Unnamed_218
Genes (20): ADAM15, CD19, CEP170, CES2, CGA, CWC15, HNF1A, IL31RA, ITGB2, KPNA2, LEP, NIBAN2, NOL3, NOS1AP, PLK1, PRKRIP1, RPL32, RPL38, SAV1, TAL1

Column: NIHMS1554664-supplement-Sup_DataSet_4.xlsx-GO_AD_FB-Unnamed_219
Genes (20): ADCY4, ARPC5, CACNG2, CTDNEP1, DAB2IP, DAG1, EML4, GPR4, GSTM2, NR1I2, PLCB1, POU4F1, PRMT2, RDH5, RELA, SAP18, SNAPIN, TBX20, TBX3, TP53

Column: NIHMS1554664-supplement-Sup_DataSet_4.xlsx-GO_AD_FB-Unnamed_220
Genes (20): CALM2, CCN3, CDC42EP3, CHP2, CRTC2, DMAP1, DOCK1, GPR35, HOMER1, LMO2, MTA1, MYL5, PARP1, PEAK1, RAB11FIP5, SHC2, SLIT2, SMAD4, SOX17, SULT1B1

Column: NIHMS1554664-supplement-Sup_DataSet_4.xlsx-GO_AD_FB-Unnamed_221
Genes (20): BCO1, BMP10, CALM2, DCANP1, DYNC1LI1, EHF, GJA1, GRINA, KCNA5, MED30, NPIPA1, PMAIP1, POU4F2, RPL4, RRS1, SRD5A1, STAT5B, STX3, TONSL, UBAP2

Column: NIHMS1554664-supplement-Sup_DataSet_4.xlsx-GO_AD_FB-Unnamed_222
Genes (20): AGT, CALR, CCR8, DES, DHX9, GRIN1, GTF2A1, HNRNPU, LMOD1, LRRC14, MX2, PFKL, PRKCSH, RALB, SKP2, SRPRB, TIFAB, TLN1, UHMK1, YWHAB

Column: NIHMS1554664-supplement-Sup_DataSet_4.xlsx-GO_AD_FB-Unnamed_223
Genes (18): BRD7, CADM2, CCT3, CDYL, COL6A2, F2, FIBIN, FOXH1, GLUL, LATS1, MAP1A, NICN1, NKX2-8, PAM, PLK2, SDCBP, THAP7, WNT3A

Column: NIHMS1554664-supplement-Sup_DataSet_4.xlsx-GO_AD_FB-Unnamed_224
Genes (19): CNPY4, CRHBP, EGFR, FYCO1, GBA1, GPR157, GZMA, HCLS1, HNRNPU, IL6, INTS5, NFATC1, NKX2-1, PCBD1, PEX14, SORBS2, TAF6L, TRIM29, YES1

Column: NIHMS1554664-supplement-Sup_DataSet_4.xlsx-GO_AD_FB-Unnamed_225
Genes (19): ACTL6A, BAP1, BCL10, BLK, BOD1, CDT1, CXADR, CXCR2, FAF1, GNRH1, KPNA2, LRP5, NR4A2, RDX, RHOG, TAF10, TH, TRAF3, TTBK1

Column: NIHMS1554664-supplement-Sup_DataSet_4.xlsx-GO_AD_FB-Unnamed_226
Genes (18): CDCA5, CTNNB1, DYNLT1, EPHB1, GAS6, GNL3, IL1RN, KCNA10, KPNA7, NECTIN3, OXTR, PLPP3, PRKCB, STAR, TBR1, THBS1, TOP2A, TRIP12

Column: NIHMS1554664-supplement-Sup_DataSet_4.xlsx-GO_AD_FB-Unnamed_227
Genes (17): CCT6A, CRH, CTNNB1, GFI1, MEPCE, MTCL1, NIBAN2, OR56A1, PLEC, POC1A, PTTG1IP, RARA, RXRG, SKIL, SREK1, TTN, ZNF383

Column: NIHMS1554664-supplement-Sup_DataSet_4.xlsx-GO_AD_FB-Unnamed_228
Genes (19): ADAM10, C1QL2, CDH5, CDK9, CHRM1, DNAAF1, F2R, F2RL1, FZD7, HMBOX1, LLGL1, NLRP3, NQO1, NR5A1, NR6A1, PRKD1, TMEM201, TRIM55, ZFPM2

Column: NIHMS1554664-supplement-Sup_DataSet_4.xlsx-GO_AD_FB-Unnamed_229
Genes (19): ALAD, C9orf72, CCN3, CXXC1, DDR2, FNBP1L, FZD2, GCH1, GPER1, JPT1, KLF4, MFF, PENK, STING1, SYBU, TRPM8, UTS2R, VGLL2, ZNF689

Column: NIHMS1554664-supplement-Sup_DataSet_4.xlsx-GO_AD_FB-Unnamed_230
Genes (19): ARRB1, CAMK2D, CAV3, CFL2, DRD1, HAUS6, KLHL40, MYC, NEMP2, NEUROD1, NOTCH1, OR5T1, OXTR, RAB1A, SH3TC2, TADA3, TATDN2, TRIM5, ZNF462

Column: NIHMS1554664-supplement-Sup_DataSet_4.xlsx-GO_AD_FB-Unnamed_231
Genes (19): ADM, ARF6, DYRK1A, EMILIN1, EML3, FDX1, GLRA3, KPNA7, NMD3, NRG1, POM121, RXFP3, S100A9, SCAND1, SLC8A1, TBC1D14, TCF7L2, TFAP2A, TIGIT

Column: NIHMS1554664-supplement-Sup_DataSet_4.xlsx-GO_AD_FB-Unnamed_232
Genes (19): ABAT, ANXA4, ANXA7, CDC25C, DUOX1, GALR2, HMGA2, INCENP, IRF4, JUNB, MOAP1, NPAP1, PAM, PCNA, S100A12, SCGB1A1, SIN3A, SKI, SYNM

Column: NIHMS1554664-supplement-Sup_DataSet_4.xlsx-GO_AD_FB-Unnamed_233
Genes (19): ASXL1, ATIC, C1QTNF2, CCR3, CEP295, CYP19A1, FES, FEZ1, GCM1, KPNA4, MYO1C, OR56A4, PAK1, PRAM1, PTPN9, RNF25, TIRAP, TNNI1, ZC3H18

Column: NIHMS1554664-supplement-Sup_DataSet_4.xlsx-GO_AD_FB-Unnamed_234
Genes (19): ADAMTS4, BRD7, CADM1, CCT5, CYP1B1, GLRA1, GRIN2A, HMGA2, IPO9, ITGAM, MICAL2, NF2, OLA1, POU4F2, PRKD1, RCAN1, STK36, UTF1, YAP1

Column: NIHMS1554664-supplement-Sup_DataSet_4.xlsx-GO_AD_FB-Unnamed_235
Genes (19): ACTC1, CCR10, CCT2, CHEK2, CTNNA3, FOXO1, HINFP, ITGAV, MACO1, NEK7, PDE2A, POU2F3, POU4F1, PRKCI, PTPN22, RAB1A, SCUBE3, SON, YWHAG

Column: NIHMS1554664-supplement-Sup_DataSet_4.xlsx-GO_AD_FB-Unnamed_236
Genes (19): AIM2, BICD1, BTG2, DAB2, DHRS7C, DRD1, EFNA5, KAT5, LILRB4, LRP4, MRAP, PSKH1, RANBP17, RBP4, SMAD6, THRB, TRIM4, USP8, YWHAB

Column: NIHMS1554664-supplement-Sup_DataSet_4.xlsx-GO_AD_FB-Unnamed_237
Genes (19): CARF, CEBPG, CHP1, CPAP, DCTN1, EIF4E, ENPEP, HSF1, IGF2, NKX6-1, RNF138, S100B, SIGMAR1, SLC24A3, TADA2B, TCAF2, TMOD3, U2AF1, UBOX5

Column: NIHMS1554664-supplement-Sup_DataSet_4.xlsx-GO_AD_FB-Unnamed_238
Genes (19): CHTOP, DCLK2, DST, ELP2, FLRT2, HADH, IPO7, LEF1, LMNA, MCRS1, NPY2R, POU4F2, SEMA7A, SERPINF2, SMARCC1, SMYD3, STOM, UBASH3B, ZC3H12A

Column: NIHMS1554664-supplement-Sup_DataSet_4.xlsx-GO_AD_FB-Unnamed_239
Genes (19): ALAD, ANGPT1, APC, ATP6V0A2, CDH2, CNEP1R1, CTNNB1, ETV6, FGF2, HEYL, JUP, LMLN, LMNA, LRRK2, MYL3, NR3C2, PDE2A, SLCO1C1, TUBA3E

Column: NIHMS1554664-supplement-Sup_DataSet_4.xlsx-GO_AD_FB-Unnamed_240
Genes (19): AEBP2, APOD, CEP120, CTBP2, FOXH1, HAND2, HAUS1, KIF5B, MAML1, MAP3K7, NACC2, NUP62, OR13F1, PDX1, PIP5K1C, TPCN1, USO1, WNT3A, ZFP36L2

Column: NIHMS1554664-supplement-Sup_DataSet_4.xlsx-GO_AD_FB-Unnamed_241
Genes (19): AKR1C1, AKR1C3, ASCL1, DAB2, DNASE1, DPH3, ITGB7, JAKMIP1, MAML1, MED16, MFF, MICAL1, NF2, NPFF, OR13F1, PDSS1, PRKCE, TLR3, U2AF1L4

Column: NIHMS1554664-supplement-Sup_DataSet_4.xlsx-GO_AD_FB-Unnamed_242
Genes (19): BCL2L11, CAMK2G, CPNE1, CYGB, DIAPH3, EIF4EBP1, FOCAD, NPHS1, NR2F1, PDX1, PLCL2, POM121, RASSF3, RDH12, SHH, SIN3A, SLC24A5, TRIM8, USP37

Column: NIHMS1554664-supplement-Sup_DataSet_4.xlsx-GO_AD_FB-Unnamed_243
Genes (19): APIP, BCL2L1, BMP6, CLN3, CNR2, CPTP, DUOXA1, FBLN5, FZD6, HNRNPU, IPO4, PARVB, RUVBL1, SELENON, SMARCC2, SPRY2, SRSF2, TIAM1, YWHAG

Column: NIHMS1554664-supplement-Sup_DataSet_4.xlsx-GO_AD_FB-Unnamed_244
Genes (19): CATSPER4, CPSF7, DUOX2, ESR2, HDAC3, HNRNPU, KAZN, NEIL2, NEXN, NF1, NRG1, NXF1, PDCD6IP, RAC1, RYR1, SOX11, SYK, TERB1, UNC45A

Column: NIHMS1554664-supplement-Sup_DataSet_4.xlsx-GO_AD_FB-Unnamed_245
Genes (19): ALDOA, CCSAP, CYP11A1, EIF5AL1, HMGB1, IGSF8, IQGAP1, KIF5B, MAGOH, MME, NR2C2, NR4A2, PRNP, RGPD4, SPPL3, SULT1A1, TAF3, TBR1, TCF12

Column: NIHMS1554664-supplement-Sup_DataSet_4.xlsx-GO_AD_FB-Unnamed_246
Genes (19): AJAP1, ATF3, CALR3, CDH13, CYP1A1, EIF2AK3, GATA4, HDAC2, JUN, KCNA6, KPNA5, LMOD2, NCOA2, PPARGC1B, PRDX3, PRKAA2, RYR1, SKA1, SKI

Column: NIHMS1554664-supplement-Sup_DataSet_4.xlsx-GO_AD_FB-Unnamed_247
Genes (18): ABLIM3, ANXA6, ATP2A1, BTRC, CDK9, GRAMD2B, GRIP1, LDLRAP1, MAT1A, PCSK6, PRKCE, RBM15, RPS2, SGCB, SOX12, SRC, UGT2B15, USP3

Column: NIHMS1554664-supplement-Sup_DataSet_4.xlsx-GO_AD_FB-Unnamed_248
Genes (18): ADA, CD55, CSNK1D, DAB2IP, FURIN, KCTD14, MITD1, NODAL, PCBP2, PLK3, PRKCB, RPF2, SMC6, SPAG17, SYNPO, TAF7, XIRP2, ZFHX3

Column: NIHMS1554664-supplement-Sup_DataSet_4.xlsx-GO_AD_FB-Unnamed_249
Genes (18): ADCYAP1, CORO1B, EPB41, FBXO32, HOMER1, NLRC5, NOSTRIN, PDLIM5, PDZK1, SAXO1, SH3GL1, SLC30A10, STXBP1, SULT1A2, SVIL, TERF2IP, TOPORS, ZBTB18

Column: NIHMS1554664-supplement-Sup_DataSet_4.xlsx-GO_AD_FB-Unnamed_250
Genes (17): AMFR, ATG13, BMP10, CDK5RAP2, CFL1, CIITA, CYP2B6, DPP4, GJA1, GREM1, IRF8, KIF5A, NOL8, SCYL1, SLC39A10, SMAD4, SST

Column: NIHMS1554664-supplement-Sup_DataSet_4.xlsx-GO_AD_FB-Unnamed_251
Genes (18): ACMSD, ANXA6, CACNA1A, CALM3, CCNE2, CD2AP, CYP2F1, FAM161B, LMOD3, MYOCD, PSMB6, RPL37A, SERTAD2, SMAD3, STX17, TADA2B, TRIM63, VPS72
